Gene lists read by software from the paper's tables and supplementary files (Rummagene). Names were converted to human gene symbols, whatever the organism studied; row order is not kept.

Genes (53): ABCC4, ABHD2, ACSL3, AGA, AP1S1, APLP2, AR, BCAM, CADM1, CBFA2T3, CDH1, CENPF, CLCN3, DSC2, DSG2, EIF2AK1, EPB41L4B, GALNT1, GCNT1, GOLM1, KLF4, LMNB1, MAP7, MYO6, NAAA, NCAPD3, NKX3-1, NUP210, PABPC1, PAICS, PCLAF, PDIA6, PMEPA1, PNP, PPIB, PPM1H, PPP3CA, PSAT1, PTMA, SEC23B, SEL1L3, SLC27A2, SLC45A2, SLC4A4, SRC, SSR1, TMEM97, TPD52, TUSC3, TWF1, TWIST1, XPO6, ZWINT
Column: mmr-18-06-5630.nxml--Gene_symbol
Caption: predicted genes, and 45 putative significant genes were finally obtained for further bioinformatics analysis (**Table I**)  54 putative potential targets of microRNA-1SEL1L3PPM1HLMNB1NKX3-1SLC4A4AP1S1PPIBPSAT1PABPC1BCAMAGATMEM97SSR1GALNT1SEC23BGOLM1DSG2APLP2GCNT1EPB41L4BCLCN3PDIA6SLC27A2MYO6DSC2ABCC4SLC45A2NUP210PAICSCENPFACSL3PPP3CAABHD2NCAPD3MAP7ZWINTNAAATUSC3PCLAFETO2TPD52CDH1CADM1EIF2AK1PMEPA1PNPPTMAARSRCTWIST1SlugKLF4XPO6TWF1

Paper: PMC6236292
